Paper: PMC12642737
Source: Rummagene, which extracts columns of genes from supplementary tables. Genes are given as human symbols even where the study used another organism, and not in the table's order.

Column: media-1.xlsx-TableS4-Unnamed_9
Genes (21): FBXL14, ZFHX3, CYFIP1, DNAJC27, EFCAB11, NOM1, MACROH2A2, SBF1, RPS27, MAP3K1, IKZF1, DOCK5, FBXL3, MAN2A1, PPP1CC, ZC3H18, ELMO1, TRIM8, TSPAN13, THSD4, CYP1B1
